Gene lists read by software from the paper's tables and supplementary files (Rummagene). Names were converted to human gene symbols, whatever the organism studied; row order is not kept.

Genes (355): ACO1, ACSL4, ADAMTS1, ADAMTS6, ADIRF, AKR1B1, AKR1C2, ANGPTL2, ANKH, ANKRD36C, ANXA1, ANXA2, ARL4C, ATP13A3, ATP1B3, ATP2B1, ATP6V0B, ATP6V0E1, ATP6V1G1, B2M, BBLN, BDKRB1, BDKRB2, BMP2, BRI3, BTF3, BTG3, BZW1, C11orf96, C12orf57, C2CD4B, CA12, CADM1, CALR, CAMK2N1, CANX, CAVIN1, CCDC71L, CCDC80, CCL2, CCL7, CCN1, CCN2, CCND1, CCNI, CD151, CD248, CD82, CDKN2B, CDV3, CEBPB, CH25H, CHI3L1, CHN1, CLU, COL12A1, COL1A1, COL1A2, COL5A1, COL5A2, COPZ2, CSGALNACT1, CSGALNACT2, CSTB, CTSD, CTSK, CTSS, CXCL1, CXCL2, CXCL3, CXCL6, CXCL8, CYGB, CYP7B1, DCN, DDIT4, DDX10, DIO2, DNAJA1, DNAJC3, DPP4, DRAM1, EDIL3, EEF1A1, EEF2, EFEMP1, EGFR, EIF1, EIF1B, EIF3E, EIF4B, ELN, ENPP2, EPAS1, EREG, ERRFI1, EVA1B, FAP, FAU, FBLN2, FBN1, FCGRT, FGF2, FGFR1, FTH1, FTL, G0S2, GAS6, GDF15, GEM, GFPT2, GNG11, GPNMB, GPX4, GSTO1, GYPC, HLA-A, HLA-B, HLA-C, HMGA1, HPCAL1, HSP90B1, HSPA5, HSPA8, HSPG2, HSPH1, ICAM1, ID1, ID3, IER3, IFI6, IFNAR1, IFNGR2, IGFBP3, IGFBP6, IL11, IL13RA2, IL1RN, IL32, IL6, IL6ST, INHBA, INSIG1, ITGA2, KLF6, LACC1, LAMB2, LAMP2, LIF, LIMS1, LOX, LOXL1, LOXL2, LPAR1, LRP1, LTBP2, LUM, MANF, MAT2A, ME1, MFAP5, MMADHC, MME, MMP1, MMP13, MMP14, MMP2, MMP3, MPG, MRPS6, MSC, MT-ATP6, MT-CO1, MT-CO2, MT-CO3, MT-CYB, MT-ND1, MT-ND2, MT-ND3, MT-ND4, MT-ND4L, MT-ND5, MT-ND6, MT1E, MT1M, MT1X, MT2A, N4BP2L2, NABP1, NACA, NAMPT, NBL1, NDUFV2, NFKB1, NFKBIA, NINJ1, NKTR, NMB, NPC2, NRP2, NUB1, NUCLEOLIN, ODF2L, OLFML3, OSBPL8, PCOLCE2, PDCD5, PDLIM4, PDPN, PENK, PFDN2, PHLDA1, PHLDA2, PID1, PKM, PLA2G4A, PLAUR, PLIN2, PLPP1, PLPP3, PNISR, PNRC1, POU2F2, PRG4, PRSS23, PRSS35, PRUNE2, PSMB7, PTGES, PTGS2, PTHLH, PTMA, PTPRE, PTX3, RAB7A, RACK1, RASD1, RASSF8, RBP4, RELB, REV3L, RGS16, RGS3, RND3, RPL10, RPL13, RPL13A, RPL14, RPL15, RPL18, RPL18A, RPL19, RPL23, RPL24, RPL26, RPL28, RPL34, RPL36AL, RPL37, RPL38, RPL39, RPL5, RPL7, RPL9, RPLP1, RPS11, RPS13, RPS15A, RPS16, RPS27, RPS27A, RPS3, RPS3A, RPS4X, RPS6, RRBP1, RSL24D1, RSRP1, S100A13, SARAF, SCRG1, SDCBP, SDF2L1, SELENOK, SELENOM, SEMA3C, SERPINE1, SERPINE2, SERPINF1, SFRP2, SH3PXD2B, SIRAL2, SIRPA, SLC16A6, SLC20A1, SLC25A6, SLC39A14, SLC39A8, SLC43A3, SLIT3, SMOC1, SMOX, SNED1, SNX9, SOD2, SPARC, SPCS2, SPHK1, SQSTM1, SRGN, ST13, STC1, STEAP1, STMN1, STMN2, SULF1, TAGLN, TANK, TAX1BP1, TCEAL9, TFPI2, TGFBI, THBS2, THY1, TIMP1, TMEM158, TMEM165, TMSB4X, TNFAIP2, TNFAIP6, TNFAIP8, TNIP1, TOMM20, TOMM7, TOP1, TPM1, TPM4, TPT1, TSC22D1, TSPAN4, TUBA1A, TUBA1B, TWIST1, TXNRD1, UBA52, UBB, UPP1, VCAM1, VCAN, VIM, VMP1, WNT5A, WSB1, WTAP, XBP1
Column: mmc2.xlsx-piTPC-Unnamed_0

Genes (592): ABHD2, ABI3BP, ABRACL, ACBD3, ACSL4, ACTA2, ACTB, ACTG1, ACTN1, ACTR2, ACTR3, ADAM12, ADAMTS1, ADAMTS12, ADAMTS6, ADAMTSL1, ADIRF, AEBP1, AHCYL1, AHNAK2, AHR, AK5, AKAP12, AKAP13, AKR1B1, AKR1C1, AKR1C2, AKR1C3, ALCAM, ANPEP, ANTXR1, ANXA1, ANXA5, AP1S2, AP2M1, APEX1, APLP2, APP, ARCN1, ARF4, ARHGAP1, ARHGAP10, ARL4C, ARL6IP5, ARPC5, ASAH1, ASAP1, ATP2B1, ATP6V0B, ATP6V0E1, ATP6V1A, ATP6V1B2, ATP6V1F, ATP6V1G1, B2M, BABAM2, BASP1, BAZ1B, BBLN, BDKRB1, BGN, BLOC1S6, BMP2, BRI3, BSG, BZW1, C12orf75, C1GALT1, C1R, C2, CADM1, CALD1, CALM1, CALR, CAMK2N1, CAND1, CANX, CAP1, CAPG, CAPRIN1, CAPZB, CAV1, CAVIN1, CCDC80, CCDC85B, CCL2, CCN1, CCN2, CCN5, CCND1, CCNI, CCPG1, CCT2, CCT6A, CD109, CD248, CD276, CD44, CD9, CD99, CDC42, CDKN3, CEBPD, CEMIP, CFL1, CFLAR, CHCHD10, CHCHD2, CHD4, CHI3L1, CHMP4B, CHSY1, CLDN11, CLTA, CLTC, CMTM3, CNN3, COL12A1, COL3A1, COL6A1, COL6A2, COL7A1, COL8A2, COLEC12, COMP, COPB1, COTL1, COX6C, COX7B, COXFA4, CPE, CPQ, CRISPLD1, CRISPLD2, CRLF1, CRYBA2, CRYGS, CSDE1, CSRP2, CTHRC1, CTSA, CTSB, CTSD, CTSK, CXCL1, CXCL12, CXCL6, CXXC5, CYBA, CYP1B1, CYSTM1, CYTL1, DAD1, DBN1, DDR2, DIO2, DLG1, DNAJA1, DPP7, DPYSL3, DRAXIN, DSG2, DST, DTWD1, DUSP15, DYNC1H1, DYNLL1, DYNLT3, EEF2, EFEMP1, EIF1, EIF4G2, ELL2, ELN, EMID1, EML1, EMP2, ENAH, ENG, ENOSF1, ENPP2, EREG, ERLEC1, ETV1, EVA1B, EVI2A, FABP5, FAM20C, FAM89B, FAP, FAS, FAT1, FBLIM1, FBLN2, FBN1, FCGRT, FGF2, FGF7, FGFR1, FHL2, FKBP11, FN1, FNDC1, FRMD6, FSCN1, FST, FSTL1, FTH1, FXR1, G0S2, G3BP2, GADD45A, GALNT5, GAS1, GCLM, GDI2, GJA1, GLIPR1, GLIS3, GLRX, GLRX3, GNPDA1, GOLIM4, GOLM1, GPNMB, GPX1, GREM2, GSN, GXYLT2, GYPC, H3-3A, HADHA, HAS2, HDLBP, HERPUD1, HES1, HIF1A, HLA-B, HLA-C, HMGB1, HMGB2, HMGXB3, HMOX1, HNRNPAB, HNRNPK, HNRNPU, HOMER3, HOOK3, HPD, HSD17B12, HSPA8, HSPB6, HSPG2, HSPH1, HTRA1, ID1, ID3, IER3, IFITM2, IFITM3, IGF1, IGF2R, IGFBP4, IGFBP5, IGFBP6, IGFBP7, IL13RA2, IL6, IRX3, ISLR, ITGA11, ITGAV, ITGB5, ITSN1, JDP2, KANK2, KCNMA1, KCTD12, KHDRBS1, KIDINS220, KIF5B, KIFAP3, KLF10, KLF13, LACC1, LAMA4, LAMB2, LAMC1, LAMP1, LAMP2, LAMTOR1, LAPTM4A, LAPTM4B, LBH, LDHA, LGALS1, LGALS3BP, LGI2, LIMS1, LIPA, LOX, LOXL2, LRRC17, LRRN1, MACF1, MAFB, MAP1A, MAP1LC3B, MARCKS, MARCKSL1, MASP1, MATN2, MATR3, MCFD2, MDK, MEDAG, MFAP2, MFAP5, MGP, MGST1, MICAL2, MMADHC, MME, MMP11, MMP13, MMP14, MMP2, MORF4L1, MORF4L2, MOXD1, MRPL14, MRPS6, MSN, MT-ATP6, MT-CO1, MT-CO2, MT-CO3, MT-CYB, MT-ND1, MT-ND2, MT-ND3, MT-ND4, MT-ND4L, MT-ND5, MT-ND6, MT1E, MT1X, MT2A, MTDH, MXRA5, MXRA8, MYH10, MYH9, MYL9, MYLK, MYO1B, MYO1E, N4BP2L2, NABP1, NBL1, NCOA4, NDFIP1, NDUFA12, NDUFC1, NEO1, NKD2, NNMT, NONO, NPC2, NPTX1, NQO1, NRP1, NT5DC2, NT5E, NTAN1, NUCLEOLIN, NUPR1, OLFML2B, OS9, OXCT1, P4HA3, PAFAH1B1, PAK2, PALLD, PAM, PAPPA, PARVA, PCBP1, PCDHGC3, PCMT1, PCOLCE2, PCSK1, PCSK5, PDGFRB, PDGFRL, PDLIM4, PDPN, PEBP1, PENK, PERP, PFKP, PGRMC1, PHF20L1, PHLDA1, PITHD1, PJA2, PLAUR, PLCB4, PLEKHA5, PLEKHO1, PLIN2, PLPP1, PLPP3, PLS3, PLTP, PLXDC1, PLXDC2, PMEPA1, POSTN, PPP1CB, PPP1R14B, PRDX2, PRG4, PROCR, PRRC2C, PRRX1, PSAP, PTGFR, PTGS1, PTHLH, PTMS, PTPN13, PTX3, PXDN, RAB31, RAB7A, RALA, RALB, RAP1B, RASD1, RBFOX2, RBP4, RBPJ, RCAN1, REV3L, RFLNB, RFTN1, RGCC, RGS3, RHOBTB3, RHOC, RIN2, ROBO1, RPL22L1, RRBP1, RSRP1, RUNX2, S100A4, SARAF, SAT1, SCAND1, SCARB2, SCP2, SCRG1, SCUBE3, SCX, SDC2, SEC14L1, SERBP1, SERINC5, SERPINE2, SERPINF1, SERPINI1, SET, SFRP1, SGCD, SGK1, SH3BGRL, SH3BGRL3, SH3PXD2A, SH3PXD2B, SKP1, SLC1A3, SLC1A5, SLC25A37, SLC25A6, SLC38A2, SLC39A14, SLC3A2, SLC40A1, SLC7A8, SLIT3, SLK, SMARCA5, SMARCB1, SMARCC1, SMYD3, SNAPC1, SNED1, SNX2, SNX9, SOD2, SORCS2, SOX4, SPAG9, SPARC, SPATS2L, SPHK1, SPON2, SPRED1, SRGN, SRP14, ST13, STAT1, STC1, STEAP1, STEAP2, STEAP4, SULF1, SULF2, TAGLN2, TANC1, TARS1, TAX1BP1, TCEAL9, TCF12, TCF4, TFPI2, TGFB1, TGFB1I1, TGFB2, TGFB3, TGFBR2, TGM2, THBS1, THY1, TIMP2, TIMP3, TKT, TLN1, TM4SF1, TM9SF3, TMEM119, TMEM158, TMOD3, TMSB4X, TNC, TNFAIP6, TNFRSF11B, TNFRSF12A, TNS3, TOP2A, TPM1, TPM4, TSC22D1, TSHZ2, TSPAN4, TSPAN9, TSPO, TTC3, TUBA1A, TUBA1B, TUT7, TWIST1, UBB, UBE2E1, UBL3, UBTF, UNC5B, UQCC5, VAPA, VAT1, VCAN, VCL, VDAC2, VEGFA, VGLL4, VMP1, WASL, WIPF1, WNT5A, WNT7B, WWTR1, XRCC5, YWHAE, YWHAQ, ZCCHC14, ZFAND5, ZFP36L1, ZFP36L2, ZNF106, ZNF267
Column: mmc2.xlsx-SLC40A1_TPC-Unnamed_0

Genes (1237): ABCA1, ABCE1, ACAT2, ACKR4, ACP1, ACSL4, ACTA2, ACTB, ACTG1, ACTL6A, ACTN4, ACTR2, ACTR3, ADAM33, ADAMTS1, ADAMTS6, ADI1, ADIRF, ADISSP, ADRM1, AEBP1, AHI1, AHNAK, AIDA, AKAP9, AKR1C1, AKT1, ALDH7A1, ALDOA, ALYREF, AMD1, ANAPC11, ANGPTL2, ANLN, ANP32A, ANP32B, ANP32E, ANXA1, ANXA2, ANXA5, AP2M1, AP2S1, APOBEC3B, APPL1, APRT, ARF1, ARF6, ARHGAP11A, ARHGAP18, ARHGAP29, ARHGDIA, ARID5B, ARL2, ARL3, ARL6IP1, ARL6IP4, ARMC9, ARPC1A, ARPC1B, ARPC2, ARPC3, ARPC4, ARPC5, ARPC5L, ARPP19, ARRDC3, ARSG, ASF1B, ASNS, ASPM, ATAD2, ATF5, ATG3, ATOX1, ATP5F1C, ATP5F1D, ATP5F1E, ATP5IF1, ATP5MC1, ATP5MC3, ATP5MF, ATP5PB, ATP5PF, ATP5PO, AURKA, AURKAIP1, AURKB, AXL, BAALC, BAG2, BANF1, BARD1, BAZ1B, BCL2L12, BCL7C, BCLAF1, BIRC5, BOLA3, BRCA1, BRCA2, BRK1, BTF3L4, BTG1, BTG3, BUB1, BUB1B, BUB3, BUD31, BZW2, C12orf75, C19orf53, C1QBP, C1R, C1RL, C1S, C9orf40, CA12, CACYBP, CADM1, CALCOCO1, CALM1, CALM2, CALM3, CALR, CAMTA1, CAP1, CAPN2, CAPNS1, CAPRIN1, CAPZA1, CARHSP1, CAST, CAV1, CAV2, CAVIN1, CBR1, CBR3, CBX1, CBX3, CBX5, CCDC124, CCDC167, CCDC18, CCDC34, CCDC88A, CCN1, CCN2, CCN5, CCNA2, CCNB1, CCNB2, CCNL1, CCNL2, CCT2, CCT3, CCT4, CCT5, CCT6A, CCT7, CCT8, CD151, CD47, CD59, CDC123, CDC20, CDC25B, CDC27, CDC42, CDC42EP1, CDC42EP3, CDC45, CDC6, CDCA2, CDCA3, CDCA4, CDCA5, CDCA8, CDK1, CDK2AP1, CDK4, CDKN2D, CDKN3, CDT1, CDV3, CEBPD, CEBPG, CEMIP, CENPA, CENPE, CENPF, CENPH, CENPK, CENPM, CENPN, CENPU, CENPW, CEP15, CEP55, CEP57, CEP78, CFD, CFH, CFL1, CFLAR, CHAF1A, CHCHD2, CHCHD3, CHEK1, CHI3L1, CHMP1B, CIB1, CIP2A, CISD2, CIT, CKAP2, CKAP2L, CKAP5, CKLF, CKS1B, CKS2, CLDN11, CLIC1, CLIC4, CLSPN, CLTA, CLTB, CLTC, CLU, CMC2, CMSS1, CNBP, CNIH4, CNN3, COL12A1, COL14A1, COL16A1, COL1A2, COL3A1, COL5A2, COL6A2, COL6A3, COL8A1, COMMD4, COMP, COPE, COPRS, COPS3, COPS8, COPS9, CORO1C, COTL1, COX20, COX5A, COX6A1, COX7A2, COX8A, COXFA4, CRABP2, CREB3L1, CRIP2, CRISPLD2, CRLF1, CSDE1, CSE1L, CSNK2B, CSRP1, CTNNAL1, CTSD, CXCL12, CXCL6, CXXC5, CYB5R3, CYC1, CYCS, CYP1B1, CYTL1, DAD1, DAZAP1, DBF4, DBI, DCBLD2, DCK, DCN, DCTN3, DCUN1D5, DDT, DDX17, DDX21, DDX39A, DDX5, DEK, DENR, DEPDC1, DERA, DHFR, DHX9, DIAPH1, DIAPH3, DIO2, DIRAS3, DKC1, DLGAP5, DNAJC8, DNAJC9, DNMT1, DRAP1, DSEL, DSN1, DTL, DTYMK, DUT, DYNC2I2, DYNLL1, DYNLT1, E2F1, EBP, ECHS1, ECI2, ECT2, EEF1B2, EFEMP1, EFHD2, EI24, EIF1, EIF1AX, EIF2S1, EIF2S2, EIF3B, EIF3I, EIF3J, EIF4A1, EIF4A2, EIF4E, EIF4EBP1, EIF4G1, EIF4G2, EIF5, EIF5A, EIF6, ELOC, ELOVL1, EMP1, EMP2, EMP3, ENO1, ENOSF1, ENPP1, ENPP2, EPHX1, EPRS1, EPS8, ERCC1, ERGIC2, ERH, ERLIN1, ERRFI1, ESCO2, ESD, EVA1A, EXOSC8, EZH2, EZR, FABP5, FAM111A, FAM180A, FAM20A, FAM20C, FANCI, FAP, FBL, FBLN1, FBLN2, FBN1, FBXO5, FCGRT, FEN1, FERMT2, FGF2, FGF7, FH, FHL1, FHL2, FIBP, FKBP1A, FKBP3, FLNA, FOS, FOSL1, FOXM1, FSCN1, FST, FUBP1, FXYD5, FYN, G3BP1, GADD45A, GADD45GIP1, GAPDH, GAS1, GAS2L3, GDI2, GGCT, GGH, GINS2, GJA1, GLIPR1, GLIS3, GLO1, GLRX, GLRX2, GLRX3, GLRX5, GMNN, GMPS, GNAI2, GNAI3, GNAS, GNB1, GNB2, GNG5, GNPNAT1, GPN3, GPSM2, GPX8, GRN, GSPT1, GSTO1, GSTP1, GTF2A2, GTF3A, GTF3C6, GTSE1, GUK1, H1-1, H1-2, H1-3, H1-4, H1-5, H2AC12, H2AC17, H2AC20, H2AX, H2AZ1, H2AZ2, H3-3A, H3-3B, H4C3, H6PD, HACD3, HAS2, HAT1, HAUS6, HAX1, HDGF, HDLBP, HELLS, HINT1, HINT2, HIRIP3, HJURP, HMCN1, HMGA1, HMGB1, HMGB2, HMGB3, HMGN1, HMGN2, HMMR, HNRNPA0, HNRNPA1, HNRNPA2B1, HNRNPA3, HNRNPAB, HNRNPC, HNRNPD, HNRNPDL, HNRNPF, HNRNPH3, HNRNPK, HNRNPM, HNRNPR, HNRNPU, HNRNPUL1, HPD, HPF1, HPRT1, HRAS, HSBP1, HSP90AA1, HSP90AB1, HSP90B1, HSPA4, HSPA8, HSPA9, HSPB1, HSPD1, HSPE1, HSPH1, IARS1, ICMT, ID2, IFITM2, IFITM3, IFRD2, IFT25, IGF1, IGFBP3, IGFBP4, IGFBP7, IKBIP, IL1R1, ILF2, ILF3, ILK, IMMT, IMPDH2, IPO5, IPO7, IQGAP1, IRX3, ITGA10, ITGAE, ITGB1BP1, ITGB3BP, ITM2B, JPT1, JTB, JUNB, KCNMA1, KDELR2, KDELR3, KHDRBS1, KIF11, KIF14, KIF15, KIF18A, KIF20A, KIF20B, KIF22, KIF23, KIF2A, KIF2C, KIF4A, KIF5B, KIFBP, KIFC1, KLF6, KLF9, KMT5A, KNL1, KNSTRN, KPNA2, KPNA3, KPNA4, KPNB1, KRT10, LAMA4, LAMB1, LAMB2, LDHA, LDHB, LDLR, LENG8, LGALS1, LIG1, LIMS1, LMNA, LMNB1, LMNB2, LMO4, LMO7, LOX, LOXL1, LRP1, LRR1, LRRC59, LRRFIP2, LSM2, LSM3, LSM4, LSM5, LSM6, LSM7, LUC7L3, LUM, LY6K, LYAR, MACROH2A1, MAD2L1, MAFB, MAGOH, MAGOHB, MANF, MAP1B, MAP1LC3A, MAP3K20, MAPRE1, MARCKS, MARCKSL1, MASP1, MASTL, MATR3, MAZ, MBD2, MCM10, MCM3, MCM4, MCM5, MCM6, MCM7, MCUB, MCUR1, MDH1, MDH2, MEA1, MEDAG, MELK, METTL26, METTL9, MGLL, MGME1, MICAL2, MICOS10, MIS18A, MIS18BP1, MKI67, MKKS, MLEC, MLF2, MMP1, MMP14, MMP2, MND1, MOK, MORF4L1, MPC2, MRC2, MRPL11, MRPL12, MRPL13, MRPL14, MRPL15, MRPL17, MRPL18, MRPL20, MRPL27, MRPL3, MRPL37, MRPL41, MRPL47, MRPL51, MRPL52, MRPL57, MRPS10, MRPS15, MRPS16, MRPS34, MRPS6, MRTO4, MSANTD3, MSH2, MSN, MSRB3, MT-ATP6, MT-ATP8, MT-CO1, MT-CO2, MT-CO3, MT-CYB, MT-ND1, MT-ND2, MT-ND3, MT-ND4, MT-ND4L, MT-ND5, MT-ND6, MT1E, MT2A, MTCH2, MTDH, MTHFD1, MTHFD2, MTPN, MXD3, MXRA8, MYBL1, MYBL2, MYDGF, MYH9, MYL12A, MYL12B, MYL6, MYL9, MYLK, MYO1B, MYO1C, MZT1, MZT2A, MZT2B, N4BP2L2, NAA20, NAA38, NAA50, NABP1, NAE1, NAMPT, NAP1L1, NAP1L4, NASP, NBN, NCAPD2, NCAPG, NCAPG2, NCAPH, NCAPH2, NDC80, NDUFAB1, NDUFAF2, NDUFB10, NDUFB11, NDUFB2, NDUFB6, NDUFC2, NDUFS6, NDUFS8, NDUFV2, NEDD8, NEK2, NETO2, NFATC4, NFIC, NFIX, NHP2, NID2, NKTR, NME1, NME4, NNMT, NOL7, NONO, NOP10, NOP56, NOP58, NPM1, NR3C1, NREP, NSD2, NT5E, NTAN1, NTMT1, NUCKS1, NUCLEOLIN, NUDC, NUDT1, NUDT21, NUF2, NUSAP1, NUTF2, NXT1, OAZ1, ODC1, ODF2L, OGT, OLA1, ORC6, OST4, PA2G4, PAICS, PAK1, PAK2, PALLD, PAM, PAPPA, PARK7, PARP1, PARPBP, PBK, PCBP1, PCBP2, PCLAF, PCMT1, PCMTD1, PCNA, PCOLCE, PCSK1, PDAP1, PDCD5, PDGFRA, PDGFRB, PDLIM2, PDLIM7, PEA15, PEBP1, PENK, PFDN2, PFKP, PFN1, PFN2, PGAM1, PGK1, PGP, PHAX, PHB1, PHB2, PHF19, PHGDH, PIMREG, PIN1, PITX1, PKM, PKMYT1, PLK1, PLOD2, PLP2, PLPP1, PLPP3, PLS3, PLXDC2, PMM1, PMVK, PNISR, PNRC1, POC1A, POLD2, POLD3, POLE3, POLE4, POLR2J, POLR2J3, POLR2L, POMP, POP7, POSTN, PPA1, PPDPF, PPIA, PPM1G, PPP1CA, PPP1CC, PPP1R14B, PPP1R7, PPP2CA, PPP4C, PRC1, PRDX1, PRDX3, PRDX6, PRELID1, PRG4, PRIM1, PRKDC, PRMT1, PRR11, PRSS23, PSAP, PSAT1, PSIP1, PSMA3, PSMA4, PSMA5, PSMA7, PSMB1, PSMB2, PSMB3, PSMB5, PSMB6, PSMC1, PSMC3, PSMC3IP, PSMC5, PSMD1, PSMD11, PSMD12, PSMD13, PSMD14, PSMD2, PSMD7, PSMD8, PSME2, PSMG1, PSMG2, PTGES3, PTGFR, PTMA, PTMS, PTTG1, PUF60, PYURF, RAB32, RAB34, RAB3B, RAB8A, RABL6, RAC1, RACGAP1, RAD21, RAD23A, RAD23B, RAD51AP1, RALA, RALBP1, RALY, RAMP1, RAN, RANBP1, RANGAP1, RAP1B, RASD1, RBBP7, RBBP8, RBL1, RBM17, RBM3, RBM6, RBM8A, RBPJ, RBX1, RCN1, RDX, RECQL, RER1, RETREG1, REV3L, RFC1, RFC2, RFC3, RFC4, RGMB, RHEB, RHOA, RHOB, RHOC, RNASEH2A, RNASEH2B, RNASEH2C, RNF181, RNH1, ROCK1, ROCK2, RPA1, RPA3, RPL15, RPL21, RPL22L1, RPL23A, RPL26L1, RPL27, RPL27A, RPL29, RPL35, RPL36, RPL39L, RPL41, RPL8, RPLP0, RPLP1, RPLP2, RPS10, RPS12, RPS13, RPS16, RPS19BP1, RPS2, RPS20, RPS21, RPS23, RPS24, RPS27A, RPS29, RPS3, RPS3A, RPS6, RPS8, RPSA, RRM1, RRM2, RRP36, RRP7A, RSL1D1, RSRP1, RTN3, RTN4, RTRAF, RUNX1, RUVBL1, RWDD1, S100A10, S100A11, S100A16, S100A4, S100A6, SAC3D1, SACK1D, SAE1, SAP18, SAT1, SBDS, SEC11A, SEC61B, SEC61G, SELENOP, SEPHS1, SEPTIN10, SEPTIN11, SEPTIN7, SERBP1, SERPINB6, SERPINE1, SERPINF1, SERPING1, SET, SF3B2, SF3B6, SFPQ, SFRP1, SFRP4, SGO1, SGO2, SH3BGRL3, SHCBP1, SHMT2, SIRAL2, SIVA1, SKA1, SKA2, SKA3, SLBP, SLC25A37, SLC25A5, SLC2A4RG, SLC7A8, SLIRP, SMAP2, SMC1A, SMC2, SMC3, SMC4, SMS, SNED1, SNRNP40, SNRPA, SNRPA1, SNRPB, SNRPC, SNRPD1, SNRPD3, SNRPE, SNRPF, SNRPG, SNU13, SNX3, SNX6, SNX7, SOD1, SOD2, SOX4, SPAG5, SPATS2L, SPC24, SPC25, SPCS1, SPCS3, SPDL1, SPON2, SPTBN1, SQSTM1, SRM, SRP72, SRP9, SRPK1, SRSF2, SRSF3, SRSF7, SRSF9, SSBP1, SSNA1, SSR3, SSRP1, STAT2, STAT3, STC1, STIP1, STK17A, STMN1, STOML2, STRAP, STUB1, SUB1, SUMO1, SUMO2, SUMO3, SUPT16H, SUZ12, SYNCRIP, SYNE2, TACC3, TAF9, TAGLN, TAGLN2, TALDO1, TARS1, TBCA, TBCB, TCEA1, TCF19, TCP1, TEX30, TFDP1, THBS2, THOC7, THRAP3, THY1, TIMELESS, TIMM10, TIMM13, TIMP3, TK1, TMA7, TMED2, TMED9, TMEM106C, TMEM109, TMEM14B, TMEM14C, TMEM158, TMEM160, TMOD3, TMPO, TMSB10, TMSB4X, TMX1, TNFAIP2, TNFAIP6, TNFRSF11B, TNFRSF12A, TOMM22, TOMM34, TOMM40, TOP2A, TPGS2, TPI1, TPM1, TPM2, TPM3, TPM4, TPR, TPRKB, TPX2, TRAPPC3, TRIB3, TRIOBP, TRIP13, TRIR, TRMT112, TSPAN4, TSPAN5, TSPO, TTC14, TTK, TUBA1A, TUBA1B, TUBA1C, TUBB, TUBB2A, TUBB4B, TUBB6, TUBG1, TWIST1, TXNDC17, TXNDC9, TXNL4A, TYMP, TYMS, U2AF1, UAP1, UBA2, UBB, UBE2A, UBE2C, UBE2D2, UBE2E3, UBE2I, UBE2L3, UBE2M, UBE2N, UBE2S, UBE2T, UBE2V2, UBTF, UCHL3, UFD1, UGDH, UQCC2, UQCR10, UQCRFS1, UQCRH, UQCRQ, USP1, USP14, VAPA, VBP1, VCAM1, VCAN, VDAC1, VDAC2, VDAC3, VEGFB, VEGFC, VIM, VKORC1, VMP1, VPS26A, VPS29, VRK1, WBP11, WDHD1, WDR1, WIPI1, WNT5A, WSB1, XBP1, XPO1, XRCC5, XRCC6, YBX1, YEATS4, YWHAB, YWHAE, YWHAH, YWHAQ, YWHAZ, YY1, ZC3H15, ZNF706, ZWILCH, ZWINT, ZYX
Column: mmc2.xlsx-NES_clonogenic_TPC-Unnamed_0

Paper: PMC8324492 (part 2 of 2)
